Paper: PMC7456829
Gene lists read by software from the paper's tables and supplementary files (Rummagene). Names were converted to human gene symbols, whatever the organism studied; row order is not kept.

Column: fphar-11-01207.nxml--Gene
Caption: intronic. However, the occurrence of genetic variants in exonic, and 3’-UTR regions were observed (**Table 5**)  Predicted functional effect of the identified variantsFCGR3AIL1RTNFRSF1BIL1Brs1143639rs1143637rs1143634FAS
Genes (5): FCGR3A, IL1R1, IL1B, FAS, TNFRSF1B
